Paper: PMC4275180
Source: Rummagene, which extracts columns of genes from supplementary tables. Genes are given as human symbols even where the study used another organism, and not in the table's order.

Column: pbio.1002026.s020.doc-0-Unnamed_0
Caption: Corbett Research, Australia. The specific primers corresponding to the above genes are listed in **S6 Table**  Primers used in RT-qPCR. (DOC)  Click here for additional data file
Genes (6): DNAJB1, GAPDH, HSP90AA1, RNASEK, SERPINH1, SMIM20

Column: pbio.1002026.s016.xlsx-Sheet1-KDM3A_HS_-_Binding_Gene
Caption: genes were identified, as shown in the Venn diagrams (Fig. 2C and listed in **S2 Table**)  The list of genes with binging peaks (FDR <1×10−20) that were subjected to ChIP for KDM3A or p-KDM3A. Only the peaks in the promoter region (from 4 kb upstream to 2 kb downstream of the TSS) were considered.(XLSX)  Click here for additional data file
Genes (143): ADI1, ADSS1, AGRN, AMH, ANKH, ANKRD13D, ANTKMT, ANXA9, ARHGAP40, ARHGAP45, ARID1B, ARK2N, ATP5PD, AXIN2, BACE2, BHLHE23, BICRA, BMP8A, BRME1, C1orf174, C1orf56, C2CD2L, C8orf58, CASKIN2, CASTOR1, CC2D1A, CCDC6, CCDC8, CPEB2, CRIP2, CTDSP2, CYSRT1, DBN1, DLX2, DNAH9, DYRK2, ENOX1, ENTREP2, EPHB2, ERBIN, FAAP100, FKBP10, FUS, GALNT3, GFER, GJC2, GRM8, GSE1, HAGHL, HCFC1R1, HELZ, HES4, HIC1, HMGA1, HOXB7, IFT80, INPP5E, INPP5J, INSM2, IRS1, IZUMO4, KCNJ4, KCNT1, KCTD2, KIFC2, KIT, KLF16, KSR2, MAGI1, MAP3K5, MDFI, METRNL, MIXL1, MNX1, MOB3A, MS4A15, MTHFD1L, MYOZ3, MYT1, NEU1, NFAT5, NHSL3, NLGN2, NOXO1, NTN3, NXPH4, P3H4, PARS2, PIGQ, PITPNM3, PLEKHA7, PLXNB2, PPP1R14A, PTPN2, PTPRCAP, RAB26, RASGRP2, RBM33, REXO1, RNF138, RNF208, SACK1H, SAPCD1, SCRT1, SENP6, SHISAL2A, SLC33A2, SMC4, SOHLH1, SOX17, SOX21, SSBP4, SSU72, SYNGR1, TBC1D24, TBX15, TEF, TFAP2C, TGFBR3, THOP1, TIAM1, TMC8, TMEM198, TMEM256, TMEM89, TRAM1, TRIM11, TRIM65, TSEN54, TSPAN9, TTLL10, UBQLN1, UHRF1, UPB1, USF2, WIPF1, XKR5, YAF2, YWHAZ, ZAP70, ZBTB7A, ZCCHC2, ZIC2

Column: pbio.1002026.s016.xlsx-Sheet1-p-KDM3A_HS_-_Binding_Gene
Genes (391): ABCA2, ABTB1, ACAP3, ACD, ADAM11, ADI1, ADSS1, AEBP1, AFDN, ALDH16A1, AMH, AMIGO3, AMOTL1, ANKRD13D, ANP32B, ANTKMT, AP1B1, APLP2, APOA4, APOLD1, ARAP1, ARHGAP45, ARHGEF1, ARID1A, ARL6IP4, ARRB2, ATXN2L, AXIN2, BACE2, BASP1, BBC3, BCL2L11, BET1L, BHLHE23, BIK, BPTF, BRD9, BRICD5, BRWD1, C16orf86, C17orf58, C1orf174, C1orf226, C1orf35, CALM1, CAPN5, CARS1, CASK, CASKIN2, CASTOR1, CATSPERQ, CBFA2T3, CCDC116, CCDC12, CCDC177, CCDC57, CCNL2, CD151, CDC25B, CDC42EP4, CDK5, CDT1, CELSR3, CFL1, CHMP2A, CHRM4, CHST2, CIRBP, CIZ1, CLBA1, COPRS, COPS9, CPTP, CSKMT, CSNK1D, CSNK1G2, CTBP1, CTDSP1, CTDSP2, CUX1, CYC1, CYP1A2, CYP24A1, CYP4V2, CYRIB, D2HGDH, DACH1, DALRD3, DAZAP1, DBN1, DDX3X, DECR2, DGKG, DIPK1B, DLX5, DMPK, DNAJC4, DNM1, DPP7, DUS1L, DUSP6, E2F8, EEF1D, EEF2, EHBP1L1, EMD, ENKD1, ENO3, ENTREP2, ERICH1, FAAP100, FAM174C, FANK1, FASN, FBXL6, FGFR3, FKBP10, FLII, FLNA, FMNL1, FN3KRP, FOXD3, FOXO3, FSTL1, FSTL3, GALR3, GATD3, GCAT, GGACT, GIPC2, GMPPB, GNG13, GPS1, GPS2, GRHL1, GRIN3B, GRK2, H1-0, H2BC17, H3C12, HCFC1, HCFC1R1, HDGF, HES4, HES6, HES7, HEXIM1, HEXIM2, HIC1, HMGA1, HRAS, HS6ST1, HTR7, IFRD2, IGF2BP3, IGFLR1, INSIG1, INTS11, IQSEC1, IRF2BPL, IRF7, JMJD8, JPH2, JPH3, JUN, JUNB, KCNG3, KCNK4, KCNK9, KCNT1, KCTD11, KIF2A, KISS1R, KLC1, KLF16, KLHDC3, KMT5B, KRT82, LDB3, LENG9, LHB, LHPP, LIMD2, LIME1, LINGO4, LRP8, LRPAP1, LRRC14, LRRC19, LRRC24, LRRC45, LRRC52, LRRC56, LRRFIP2, MAFG, MCTP1, MDK, MEA1, MELTF, MFHAS1, MGAT4B, MICALL2, MIEF2, MIF, MIF4GD, MNT, MRC2, MROH6, MRPL28, MRPL38, MRPS26, MRPS34, MTHFD1L, MTOR, MUS81, MX2, MYCL, MYH7, NAA35, NAT14, NBEAL2, NCBP2, NDUFAF3, NDUFB2, NDUFS7, NETO2, NEURL1, NFAT5, NIPAL2, NKD2, NOTCH1, NOTUM, NPTX1, NPW, NRXN2, NTN5, NTNG2, NUDT22, NXPH4, ORAI3, OSBPL5, OTOP2, P3H4, PALM3, PARD6A, PARP12, PDIA2, PFN1, PGLS, PGP, PHF12, PIEZO1, PIM1, PKD2, PLCH2, PLEC, PLEKHG2, PLXNA2, POMT1, PPIF, PPIL6, PRKD2, PRR7, PRSS22, PRXL2B, PSD4, PSENEN, PTCH2, PTGIR, PTMA, PTPN2, PTPN7, PTPRCAP, PTPRJ, PUSL1, R3HDM4, RAB40C, RAC3, RANBP1, RASD1, RBM15B, RBM33, RECQL4, REXO1, RFNG, RHBDL3, RIC8A, RIN1, RIN3, RNF126, RNF19A, ROCK2, RP9, RPL36, RTEL1, RYK, SACK1G, SAFB, SAFB2, SARM1, SCO2, SEBOX, SETD7, SH3BGRL3, SHISA3, SIVA1, SLC16A14, SLC25A1, SLC2A4RG, SLC30A2, SLC33A2, SLC4A11, SLC4A2, SLC52A2, SLC8A3, SLCO4A1, SMPD2, SOHLH1, SOX12, SPAG6, SPDEF, SPSB2, SQOR, SQSTM1, SSC5D, SSH3, SSU72, STMN3, STUB1, STX10, SUCLG1, SVIL, SYCE2, TACC3, TALDO1, TAOK2, TBC1D24, TBCD, TBXA2R, TCF12, TCF7, TGFBRAP1, THAP7, THOP1, TIAL1, TIGD5, TM7SF2, TMEM129, TMEM187, TMEM250, TMEM86B, TNFRSF6B, TPGS1, TRAF7, TRIM25, TRIM71, TRIP13, TRMT2A, TRPT1, TSC22D2, TSEN54, TSN, TSPOAP1, TTC16, TTLL10, TTLL7, TTYH3, TUBB2B, TUBB4B, UBALD1, UNC45A, VPS9D1, VTN, VWCE, WIPF1, WNT3A, WNT9A, YDJC, ZAP70, ZDHHC11B, ZDHHC8, ZFP1, ZFPM2, ZFYVE9, ZIC2, ZNF251, ZNF446, ZNF467, ZNF646, ZNF668, ZNF74

Column: pbio.1002026.s016.xlsx-Sheet1-p-KDM3A_HS_Binding_Gene
Genes (385): AANAT, ABCA2, ABHD15, ABTB1, ACAA1, ACVR2B, ADAM15, ADGRG5, ADORA2A, AEBP2, AFDN, AGPAT2, AHDC1, AHNAK, AK3, AKT1, ALOXE3, ALYREF, AMIGO3, ANAPC11, ANAPC2, ANKH, ANKLE1, ANTKMT, APOB, APPL1, ARAP1, ARFRP1, ARHGAP45, ARHGDIA, ARL6IP4, ARPC1B, ARRB2, ATG3, ATP2A2, ATP5F1D, ATPAF2, B3GNT2, B3GNT3, B4GALNT4, BACE2, BAG5, BET1L, BHLHE23, BMP8A, BRCA2, BRMS1, C11orf24, C16orf86, C19orf67, C1QTNF12, C1orf226, C2CD2L, C6orf47, C8G, CACNG1, CALM1, CAMKK2, CARS1, CBARP, CCDC102A, CCDC106, CCDC137, CCDC170, CCDC78, CCDC92, CD7, CDC34, CDC42EP3, CDC42EP4, CENPB, CERS3, CERS5, CHD1L, CHMP2A, CHST2, CKB, CLDN3, CLYBL, COA8, COPRS, CPEB2, CPTP, CRIP2, CTDSP1, CTIF, CTPS1, CTU2, CUEDC1, CXCL12, CYB5D2, CYP4V2, CYSRT1, DAB2IP, DACH1, DDX51, DERL3, DGAT1, DGKZ, DIPK1B, DNAAF11, DNAJB1, DUS1L, DVL2, EFHD2, EGR2, EMC6, EMD, EME2, ENKD1, ERBIN, EXTL3, EZH2, FAAP100, FAM8A1, FARS2, FBXO31, FERMT3, FGF22, FGFR3, FHIP2A, FICD, FKBP10, FLNA, FOXJ1, FOXO3, GALNT3, GAS2L1, GATD3, GID4, GLIPR2, GMPPB, GPS1, GPS2, GRHL1, GRIN3B, GRM8, HAGHL, HCFC1R1, HDAC10, HDDC3, HDGF, HELZ, HERC1, HES4, HIC1, HIRA, HMGA1, HOXB7, HRAS, HSP90AA1, HSP90AB1, HSPD1, HSPE1, IAH1, IER2, IFITM5, IGFL2, INPP5E, INTS11, IRF2BP1, IRF2BPL, ISYNA1, ITM2C, JUN, KAT6B, KCMF1, KCNH8, KCTD11, KISS1, KLC1, KRT19, LDLRAP1, LHPP, LMNTD2, LRP8, LRRC14, LRRC56, LRTM2, LTBP2, LYRM4, MAFG, MAFK, MAGEF1, MAMDC4, MAP1LC3B, MAP3K5, MAP3K9, MAPK11, MAPK15, MAPKAPK3, MCRIP2, MEIS3, MKNK2, MROH6, MRPL23, MRPL40, MRPS34, MTHFD1L, MXD4, MYD88, MYDGF, MYRF, NAPRT, NCLN, NCOR2, NDST2, NDUFB2, NELFB, NEURL1, NEUROD1, NFAT5, NFS1, NFYA, NHSL3, NME3, NOM1, NOTCH1, NOTUM, NR2C2AP, NR2F1, NR4A3, NRARP, NRXN2, NUDT18, OARD1, ORAI3, OXLD1, P3H4, PAK1, PAQR4, PARP3, PAX8, PCSK4, PDF, PDGFB, PEDS1, PEDS1-UBE2V1, PHF23, PHPT1, PIGQ, PIM3, PLEKHF1, PNLIPRP2, PNMA1, PNPLA2, POLDIP3, POLR1E, PPARD, PPIF, PPM1M, PPP1R9B, PPP2R2A, PRDM16, PRKD2, PROC, PRSS8, PRXL2A, PTBP1, PTDSS2, PTGER3, PTGFRN, PTMA, PTPRJ, PUSL1, PWWP2B, RAB12, RAB40C, RAP2B, RAPGEF6, RASSF7, RBM15B, RBM33, RECQL4, REEP6, RERG, RFNG, RGS10, RHPN1, RIC8A, RILP, RIN1, RIN3, RNASET2, RNF126, RNF19A, RNF208, ROMO1, RPL8, RPS5, RRP9, RSBN1, RTL1, SACK1A, SAMD1, SCARF1, SCRT1, SEMA4A, SEMA4C, SENP6, SEPTIN3, SERPINH1, SETD2, SETD7, SFMBT2, SIM2, SINHCAF, SKIL, SLC25A1, SLC25A29, SLC33A2, SLC35A5, SLC46A2, SLC4A11, SNX22, SPEF1, SPSB2, SSBP4, SSNA1, ST3GAL3, STK11, STT3B, STUB1, STX10, SUCLG1, SYCE2, SYDE2, SYNE4, SYT15, TACC3, TAF4B, TAX1BP3, TEF, THAP7, THEMIS2, THOP1, TMC8, TMEM121B, TMEM129, TMEM170A, TMEM250, TMEM52, TMEM89, TNIP2, TONSL, TP53I13, TP53INP1, TPRG1L, TPST1, TRIM11, TRIM17, TRIM25, TSC22D2, TSPAN9, TUBB3, TUBGCP6, TYMS, UBE2A, UBE2J2, UBE2O, UHRF1, UNC45A, USP9X, UTS2R, UVSSA, VARS1, VASN, VIM, WIPF1, YWHAZ, ZAR1L, ZBTB42, ZDHHC11B, ZDHHC8, ZFAND2A, ZFP36, ZFPM1, ZFPM2, ZGPAT, ZIC2, ZNF581, ZNF664, ZNF831, ZXDC, ZZEF1

Column: pbio.1002026.s018.xlsx-Sheet1-Gene_Symbol
Caption: p-KDM3A binding that displayed the most significant difference between the HS and control conditions (**S4 Table**)  The list of p-KDM3A sites displaying the greatest significance in the differences between the HS and control treatments. (XLSX)  Click here for additional data file
Genes (51): AKAP6, ALK, ALOX12, AMOTL1, ARC, BACC1, CCDC137, CDC14A, CLEC10A, CLEC5A, COL26A1, DNAI3, DNAJB1, DPEP2, ENGASE, EPB41L5, ERBB2, ESYT1, FUT5, GDF11, GNG7, HSP90AA1, HSP90AB1, IFNLR1, IL22RA1, ITPK1, LRCH3, MYL6, MYL6B, NFKBIE, OXLD1, PDE6G, PGAP3, PGM2, PITPNM2, PTEN, RAD51B, RBFOX3, RNASEK, SARNP, SCAI, SERPINH1, SFN, SINHCAF, SLC12A5, SLC35B2, SMARCC2, SMIM20, UBE3C, VAPA, ZDHHC18

Column: pbio.1002026.s021.doc-0-Unnamed_0
Caption: The primers used for DNAJB1, SERPINH1, SMIM20, RNASEK, and HSP90AA1 (hsp90α) are listed in **S7 Table**  Primers used in ChIP-qPCR. (DOC)  Click here for additional data file
Genes (5): DNAJB1, HSP90AA1, RNASEK, SERPINH1, SMIM20
